Source: Rummagene, which extracts columns of genes from supplementary tables. Genes are given as human symbols even where the study used another organism, and not in the table's order.

Genes (5): PPL, EFCAB7, PLEKHH1, PARP1, CEP192
Column: fpsyg-05-01324.nxml--Gene
Caption: Table **2**  Overlap between the list of differentially expressed genes in vocal learners in Wang (2011) and the list of genes found to be affected by RUNX2 overexpression in 10 different human cell lines in Kuhlwilm et al. (2013)C1ORF116CASP8(AP2)CEP192EFCAB7PARP1PLEKHH1PPL

Paper: PMC4243498
